Paper: PMC11476039
Source: Rummagene, which extracts columns of genes from supplementary tables. Genes are given as human symbols even where the study used another organism, and not in the table's order.

Column: cancers-16-03282.nxml-Table_2-DEPs
Genes (23): AASDHPPT ACADVL CNP CPSF6 DAZAP1 DDX39B FKBP4 GBP5 H2BC21 HCFC1 HNRNPA2B1 HNRNPK HSP90AB1 ILF2 MACROH2A1 MBNL1 PPIA PSMA5 RBBP7 RBM39 RPS3 SRSF10 UBA1

Column: cancers-16-03282.nxml-Table_3-DEPs
Genes (9): ADH7 COPS3 CYB5R1 FAH HEXB KIF2A LRRC59 MAPK14 PPIA
